Gene lists read by software from the paper's tables and supplementary files (Rummagene). Names were converted to human gene symbols, whatever the organism studied; row order is not kept.

Genes (1241): A1CF A2ML1 AARS1 AASS ABCA12 ABCA13 ABCA4 ABCA7 ABCB10 ABCC1 ABCC2 ABCC3 ABCC6 ABCC8 ABHD1 ABI1 ABL1 ABLIM1 ACAN ACBD4 ACOT11 ACSM5 ADAM2 ADAMTS14 ADAMTS16 ADAMTS2 ADGRA2 ADGRF3 ADGRL3 ADGRV1 ADH5 AEBP1 AGBL4 AGER AGXT2 AHDC1 AHNAK AHNAK2 AHSG AIMP2 AIRE AKAP12 AKAP13 AKAP19 AKNA ALAS2 ALDH16A1 ALDH1B1 ALDH1L2 ALDOB ALG14 ALOXE3 ALPK3 ALX1 AMPD1 AMT AMY2A ANAPC2 ANGPT2 ANK2 ANKAR ANKRD1 ANKRD36C ANKRD52 ANO3 ANO9 ANXA6 AOC3 AOX1 APC APC2 APOB APOD ARAP2 ARFGEF2 ARHGAP12 ARHGAP26 ARHGAP44 ARHGAP8 ARHGAP9 ARHGEF1 ARHGEF11 ARHGEF16 ARHGEF40 ARHGEF6 ARID1A ARID2 ARMC2 ARRDC2 ARSI ARSL ART5 ASAP3 ASB1 ASB11 ASB16 ASIC3 ASMTL ASPM ASPSCR1 ASTN2 ATF6B ATF7IP2 ATP10B ATP12A ATP13A4 ATP1A4 ATP23 ATP4B ATP8A1 ATRIP AVPR1A B4GALNT2 B4GALNT3 BAD BAIAP3 BAP1 BBS5 BCAR1 BCL10 BCL2L13 BCL9 BCLAF1 BCORL1 BDKRB1 BICD1 BKGD BLM BMI1 BOD1L1 BRCA2 BRD1 BRF1 BRINP1 BRME1 BUD13 BZW2 C10orf62 C10orf71 C1orf167 C1orf87 C3 C3orf38 C5orf47 C9 CABP2 CACNA1C CACNA1D CACNA1F CALHM1 CAPN13 CAPN7 CAPRIN2 CAPZA3 CBLB CCDC120 CCDC136 CCDC138 CCDC146 CCDC160 CCDC17 CCDC27 CCDC42 CCDC63 CCDC88B CCN1 CCNB1 CCNJL CCPG1 CD109 CD200R1 CD34 CD69 CDC14A CDC27 CDC42BPA CDC45 CDCA7L CDCP2 CDH1 CDH15 CDH7 CDH9 CDHR3 CDHR5 CDK12 CELA1 CELSR1 CELSR2 CELSR3 CEP112 CEP126 CEP170B CEP250 CEP290 CERK CERS3 CERS4 CFAP20DC CFAP44 CFAP46 CFTR CH25H CHAT CHPF CHRM5 CHRNA3 CHRNA4 CIAO1 CIC CKAP2L CLCA1 CLCNKB CLMP CLSPN CLTCL1 CMC1 CMTM5 CMYA5 CNDP1 CNKSR1 CNOT6L CNTNAP5 CNTRL COG1 COIL COL12A1 COL15A1 COL4A3 COL4A5 COL6A3 COL6A5 COL6A6 COL7A1 COX10 COXFA4 CPAMD8 CPD CPT2 CPZ CRACR2B CREG1 CRYBG3 CSAD CSF1R CSNK1D CTBP2 CTNND2 CTPS1 CTSD CTSE CUBN CUL7 CUX2 CXorf38 CYB561D2 CYB5R3 CYP21A2 CYP26B1 CYP2B6 CYP2R1 CYP4V2 CYTH2 D2HGDH DBNL DCAF11 DCAF13 DCC DCHS1 DCHS2 DCST1 DCTD DDO DDX25 DDX54 DDX56 DENND6A DERL2 DFFA DGLUCY DHX34 DICER1 DIS3L DIS3L2 DISP1 DKK2 DLC1 DLGAP2 DLL3 DNAH10 DNAH14 DNAH17 DNAH2 DNAH3 DNAH9 DNAJC16 DNAJC4 DNAJC6 DNALI1 DNM1L DOCK10 DOCK11 DOCK4 DOCK6 DOCK8 DPP10 DPP4 DPP6 DSC3 DSCAML1 DSEL DSG4 DTWD2 DTX3L DUOX2 DVL1 DYM DYNC1H1 DYNC2I2 DYTN DZIP1L E2F3 EAF1 ECT2 EEF1AKMT3 EEF2K EEPD1 EFCAB14 EFHB EGR4 EHHADH EHMT1 EHMT2 ELMO3 ELN EME1 ENC1 ENPP4 ENPP7 EP300 EP400 EPAS1 EPB41L4A EPHA7 ERAP1 ERCC4 ERCC5 ERCC6 ESCO1 ESPNL ETFBKMT ETS1 EWSR1 EXO1 EYA3 EYS FAAH2 FAAP100 FAHD2B FAM111A FAM13C FAM149A FAM181A FAM47C FAM47E FAM8A1 FANCA FANCC FANCM FASN FAT2 FAT4 FBN3 FBXO34 FBXO6 FBXW7 FCGR3A FGFR3 FHAD1 FHDC1 FHIP2A FHOD3 FIGN FILIP1L FLG FLG2 FLII FLRT1 FLYWCH1 FMO5 FN1 FNBP1 FOXA1 FOXK1 FOXK2 FOXO1 FOXR1 FOXRED2 FRAS1 FRYL FSD1L FSIP2 FTCD FUCA1 FYB2 FYCO1 FZD10 G6PC2 GAB4 GABARAP GALNTL5 GALR2 GAPDHS GAREM1 GARIN4 GARNL3 GBA2 GBGT1 GBP5 GCC1 GCFC2 GCKR GCM2 GFM2 GGN GLCE GLDN GLE1 GLI1 GLMN GLS2 GNB3 GNG4 GNPTAB GOLGB1 GOLIM4 GORASP1 GOT1L1 GPA33 GPATCH8 GPC3 GPHN GPR149 GPR45 GPSM2 GPX5 GRAP2 GREM1 GRIN2A GRIN2C GRIP1 GRPR GRWD1 GSE1 GSN GSTT2B GTF2H1 GTPBP6 GZMM HAAO HDHD5 HEBP2 HEMK2 HEPHL1 HERC2 HERC6 HGD HGFAC HIP1R HIPK1 HIPK4 HIVEP3 HJURP HLA-DQB1 HLA-DQB2 HLA-DRB1 HMCN1 HMCN2 HMGB4 HMGN1 HNF1A HNRNPAB HNRNPF HOATZ HOXA9 HOXB2 HOXB9 HOXD12 HPS6 HRG HRNR HSD17B13 HSD17B14 HSD17B4 HSPA12B HSPA8 HTR3C HTR3E HTR6 HTRA2 HUWE1 HYCC1 HYDIN HYOU1 ICA1 ICAM1 IFI35 IFIT5 IFITM10 IFITM2 IFRD2 IGDCC4 IGF1R IGFN1 IGLL1 IGSF10 IGSF3 IKBKB IL17B IL1B IL4I1 IL6ST INF2 INO80 INPP5D INSR INTS1 IPO13 IQGAP1 IQGAP3 IQUB IRS1 ISY1 ITGA2 ITGA3 ITGA7 ITGAV ITGB4 ITM2A JADE1 JAG1 JAG2 JPT1 KASH5 KATNIP KBTBD7 KCNAB2 KCNB1 KCND1 KCNJ12 KCNQ4 KCNV2 KCTD19 KDELR3 KDM2B KDR KIAA0232 KIAA1217 KIAA2012 KIF13A KIF15 KIF2C KIF5B KIF9 KIFBP KIFC1 KIR2DL3 KLHL25 KLHL29 KLHL5 KMT2C KMT5B KRABD3 KRT27 KRT33A KRT40 KRT6B KRT76 KRTAP4-3 KSR2 L1TD1 LAD1 LAMA1 LAMA3 LAMA5 LAMB1 LAMB3 LAMB4 LAMC2 LAMC3 LARS1 LAT LATS1 LCE1E LDB2 LEF1 LIFR LIG1 LIG3 LIPE LIPG LIPT2 LLGL2 LMOD1 LOC400499 LOXHD1 LOXL2 LPA LPAR4 LPIN2 LPIN3 LPP LRCH4 LRIG2 LRP1B LRP2 LRP5 LRRC8C LRRIQ1 LRRK2 LRSAM1 LSR LTBP1 LYST MACF1 MADD MAFF MAGEB1 MAGEC1 MAGEE1 MAN2B2 MANEAL MAP1S MAP2K3 MAP3K15 MAP3K20 MAP3K3 MAP4 MAPKAPK2 MARF1 MAT1A MBP MCCC2 MCM2 MCM5 MCM7 MCM8 MCU MEGF10 MEGF8 METAP1D MFHAS1 MFSD11 MGAT3 MGAT5B MINAR1 MISP MITF MKKS MKRN1 MLF2 MMP9 MMRN1 MMS19 MMUT MOB1A MOCOS MOGAT3 MPDU1 MPP2 MPZL2 MROH2B MROH8 MRPL39 MRPS24 MRTFB MSANTD4 MSH3 MSH5 MTCH2 MTDH MTFMT MTFR1 MTOR MTUS1 MUC12 MUC16 MUC17 MUC19 MUC2 MUC22 MUC5B MUC6 MUS81 MUTYH MXRA5 MYBPC3 MYCBP2 MYEF2 MYG1 MYH1 MYH15 MYH7B MYH8 MYH9 MYO15A MYO1C MYO1F MYO7A MYO7B MYO9A MYO9B MYOF MYT1 MYT1L NAA60 NAV3 NBEA NBEAL1 NBEAL2 NCAPD3 NCOA3 NCOA6 NCOR2 NCSTN NDRG1 NDUFA10 NEB NECTIN2 NEDD9 NEFH NEIL2 NEIL3 NEUROD1 NEUROD4 NEXN NFASC NGB NHLRC3 NHS NIN NLRP2 NMUR1 NOC2L NOL4 NOM1 NOP14 NOS1 NOTCH1 NOTCH2 NOTCH3 NPAT NPR1 NSD2 NTF4 NTMT2 NUCB1 NUMA1 NUP42 NUP54 NXPE3 OBI1 OBSL1 ONECUT1 OPTN OR10A2 OR1A2 OR1J4 OR2T3 OR5D14 OR5F1 OR5H2 OR5M8 OR7G1 ORC5 OTOG OTOGL OTOP3 PABPC3 PADI4 PALLD PAPLN PAPPA2 PAQR7 PARP1 PARP2 PARP8 PASK PBRM1 PC PCBP3 PCDH10 PCDHA8 PCM1 PCNX2 PCNX3 PCOLCE PCSK5 PCSK9 PDE4DIP PDGFC PDGFRL PDIA2 PDK4 PEAK1 PER2 PEX1 PEX5L PFKL PGAP1 PGM3 PHACTR1 PHKA1 PIDD1 PIEZO1 PIF1 PIGT PIP PITRM1 PIWIL4 PKD1 PKD2L1 PKMYT1 PKN3 PLA2G4C PLA2G4E PLA2R1 PLCB1 PLCB2 PLCB3 PLCB4 PLCL1 PLEK PLEKHG2 PLEKHG5 PLEKHH1 PLEKHH2 PLIN5 PLK1 PLXDC1 PLXNA3 PLXNA4 PLXND1 PMS2 PNISR POGLUT2 POLA1 POLD1 POLD2 POLE2 POLH POLL PON3 POTEF POU2F1 PPARG PPFIBP2 PPIE PPL PPP1R42 PPP6R1 PRDM10 PRDM2 PREX2 PRH2 PRMT7 PRPF39 PRPF8 PRR19 PRR36 PRR5 PRSS8 PSAT1 PTCHD3 PTGFR PTK2 PTPN14 PTPRC PTPRN2 PTPRT PTPRZ1 PUS7L PVRIG PYGM R3HDM1 RAB11FIP4 RAB3B RAB40A RABEP1 RABGEF1 RAD23A RAD50 RAD54B RAD54L2 RALGDS RANBP17 RAP1GDS1 RAPGEF1 RASGRF2 RASSF1 RBM10 RBM14 RBM15 RBM6 RECQL4 REEP2 RELCH RELN RETSAT REV3L REXO1 RFC1 RGS11 RIC1 RIMS2 RIOK3 RIPK4 RLN3 RNASE3 RNF111 RNF207 RNF213 RNFT2 ROBO3 ROCK1 RPGRIP1 RPH3A RPL18 RPL3 RPUSD4 RRN3 RRP15 RRP7A RSAD1 RTEL1 RUNDC1 RUNX2 RXFP2 RYR1 RYR3 S1PR2 SACS SAFB2 SAMM50 SARDH SASH1 SAXO6 SBNO2 SCAMP4 SCLT1 SCMH1 SCN5A SCTR SCUBE3 SDCCAG8 SDK1 SEC31B SEC63 SEL1L2 SELE SELENON SEMA4B SEMA4C SEMG1 SEPTIN14 SEPTIN8 SEPTIN9 SERPINA1 SERTAD1 SETBP1 SETD1B SF3B2 SFMBT2 SH3BP1 SH3BP2 SH3PXD2A SH3RF1 SHISAL2A SHOC1 SHROOM4 SIPA1L3 SIRPG SKP2 SLC10A2 SLC12A1 SLC12A6 SLC16A7 SLC18A1 SLC19A2 SLC1A7 SLC22A14 SLC25A13 SLC25A38 SLC26A11 SLC28A3 SLC29A4 SLC35F5 SLC38A11 SLC38A2 SLC4A4 SLC4A9 SLC66A2 SLC67A1 SLC71A1 SLCO1B3 SLF1 SLMAP SMARCA4 SMC1B SMCHD1 SNAI3 SNPH SNRNP200 SNX21 SNX25 SNX8 SOFU1 SORL1 SOS1 SPATA24 SPECC1L SPEM2 SPG11 SPHKAP SPINT1 SPTA1 SPTB SPTBN2 SPTBN4 SPTBN5 SSC5D STAB1 STAG3 STAT5A STAT6 STBD1 STEAP3 STIL STK36 STK4 STXBP5 SUFU SUN1 SUN2 SVIL SYMPK SYNE1 SYNE2 SYNJ2 SYNPO2L SYPL2 SYT16 TACC1 TACC2 TACC3 TAF1B TAF1L TAMM41 TAPBPL TAS1R1 TAS2R30 TBC1D1 TBC1D17 TBC1D31 TBC1D9B TBCD TCEANC2 TCF12 TCF19 TCF7L1 TCP11 TCTA TDG TDRD6 TDRD9 TEDC1 TEKT1 TENM2 TENT5B TERF1 TET2 TEX14 TFDP3 TGFB2 TGFBI TH THBS4 THOP1 TICRR TIE1 TIMM10 TIRAP TJP2 TM7SF3 TM9SF4 TMC4 TMC6 TMC8 TMCO4 TMEM184C TMEM41A TMEM63A TMF1 TMOD3 TMPRSS9 TMTC1 TNR TNRC6B TNS2 TNS3 TNXB TOP3A TOPBP1 TP53I13 TPSD1 TRAF1 TRAPPC9 TREH TRIM46 TRIOBP TRIP11 TRMT1 TRMT61A TRPM4 TRPM6 TRPT1 TSC2 TTC13 TTC17 TTC28 TTC38 TTN TUSC3 TXNDC5 TYMP UBN1 UBTD1 UBXN11 UCMA UGT2A3 ULK4 UMODL1 UNC13B UNC79 UQCRC1 UQCRFS1 UROC1 UROD USH2A USP24 USP4 USP45 USP6 UTP15 UTP25 UTP6 VARS1 VCAN VCF2 VIPR2 VPS13A VPS13B VPS13C VPS8 VRK3 VWA5B1 WBP2NL WDCP WDFY3 WDFY4 WDR18 WDR27 WDR33 WDR48 WDR62 WDR64 WDR74 WDR86 WDR89 WHRN WIF1 WIPF1 WNK1 WNT1 WNT16 WNT2B WNT7A WRN WWC2 WWOX XAB2 XIRP1 XIRP2 XPC YIPF2 YJEFN3 YTHDC1 ZBED2 ZBTB22 ZBTB40 ZC2HC1A ZC3H3 ZDHHC17 ZFHX3 ZFPM2 ZFYVE26 ZIM2 ZKSCAN1 ZNF175 ZNF208 ZNF219 ZNF232 ZNF337 ZNF354A ZNF414 ZNF419 ZNF44 ZNF516 ZNF521 ZNF560 ZNF563 ZNF599 ZNF600 ZNF644 ZNF681 ZNF707 ZNF717 ZNF780A ZNF79 ZNF831 ZNF837 ZNF845 ZNF880 ZNFX1 ZNHIT6 ZNRF3 ZRANB3 ZSWIM2 ZSWIM5 ZYG11A ZZEF1
Column: DataSheet_1.xlsx-Supplemetary_Table_10-Unnamed_5
Caption: et al., 2015. All data sets interrogated in the present study are summarized in **Supplementary Table 1**  Click here for additional data file

Genes (122): A1CF ABCC6 ADGRL3 ADGRV1 ALG14 ALOXE3 APOD ARHGEF40 ASMTL ATF6B ATP1A4 ATP23 BCL9 BOD1L1 BRINP1 CD109 CDH1 CELA1 CELSR3 CFAP44 CLTCL1 CNOT6L COL6A6 COL7A1 CYB561D2 CYP4V2 DCAF13 DFFA DIS3L DLGAP2 DSC3 E2F3 EEF1AKMT3 EPAS1 ERAP1 ETS1 FANCC FAT4 FBN3 FOXA1 FRAS1 GGN GLE1 GNG4 HDHD5 HNF1B HSD17B13 INPP5D KCNJ12 KIAA1217 LAMA1 LAMA5 LIG3 LIPE LRP1B LRRK2 MAPKAPK2 MBP MLF2 MPP2 MSH3 MTDH MTOR MUC17 MUC6 MYOF NCAPD3 NLRP2 NMUR1 NOP14 NOS1 NPR1 NTF4 NUMA1 NUP42 OR10A2 OR1J4 ORC5 OTOP3 PCSK5 PER2 PIDD1 PLK1 PRAG1 PTCHD3 PTGFR PTPRC R3HDM1 RAD50 RELCH REV3L ROBO3 SEMA4C SETBP1 SLC22A14 SLC35F5 SOFU1 SPINT1 SPTA1 STAB1 STIL STXBP5 SVIL SYNE2 TACC2 TH TNR TP53I13 TTN WDR64 WDR74 WNT1 WRN XPC ZC3H3 ZFYVE26 ZNF208 ZNF563 ZNF599 ZNF600 ZNF831 ZRANB3
Column: DataSheet_1.xlsx-Supplemetary_Table_13-Supplementary_Table_13_GRBC-prioritised_variants_enriched_in_cancer_patients_from_TCGA_or_UKB
Caption: et al., 2015. All data sets interrogated in the present study are summarized in **Supplementary Table 1**  Click here for additional data file

Genes (121): A1CF ABCC6 ADGRL3 ADGRV1 ALG14 ALOXE3 APOD ARHGEF40 ASMTL ATF6B ATP1A4 ATP23 BCL9 BOD1L1 BRINP1 CD109 CDH1 CELA1 CELSR3 CFAP44 CLTCL1 CNOT6L COL6A6 COL7A1 CYB561D2 CYP4V2 DCAF13 DFFA DIS3L DLGAP2 DSC3 E2F3 EEF1AKMT3 EPAS1 ERAP1 ETS1 FANCC FAT4 FBN3 FOXA1 FRAS1 GGN GLE1 GNG4 HDHD5 HSD17B13 INPP5D KCNJ12 KIAA1217 LAMA1 LAMA5 LIG3 LIPE LRP1B LRRK2 MAPKAPK2 MBP MLF2 MPP2 MSH3 MTDH MTOR MUC17 MUC6 MYOF NCAPD3 NLRP2 NMUR1 NOP14 NOS1 NPR1 NTF4 NUMA1 NUP42 OR10A2 OR1J4 ORC5 OTOP3 PCSK5 PER2 PIDD1 PLK1 PTCHD3 PTGFR PTPRC R3HDM1 RAD50 RELCH REV3L ROBO3 SEMA4C SETBP1 SLC22A14 SLC35F5 SLCO1B3 SOFU1 SPINT1 SPTA1 STAB1 STIL STXBP5 SVIL SYNE2 TACC2 TH TNR TP53I13 TTN WDR64 WDR74 WNT1 WRN XPC ZC3H3 ZFYVE26 ZNF208 ZNF563 ZNF599 ZNF600 ZNF831 ZRANB3
Column: DataSheet_1.xlsx-Supplemetary_Table_13-Unnamed_1
Caption: et al., 2015. All data sets interrogated in the present study are summarized in **Supplementary Table 1**  Click here for additional data file

Paper: PMC6813924 (part 2 of 2)
